Paper: PMC8316650
Source: Rummagene, which extracts columns of genes from supplementary tables. Genes are given as human symbols even where the study used another organism, and not in the table's order.

Column: Table1.DOCX-0-Gene
Caption: Click here for additional data file
Genes (5): GAPDH KDR PECAM1 TXNIP VEGFA
